Gene lists read by software from the paper's tables and supplementary files (Rummagene). Names were converted to human gene symbols, whatever the organism studied; row order is not kept.

Genes (25): ATP6AP2, C1GALT1C1, CHI3L1, CNIH3, DPAGT1, EDEM3, GALNT3, GALNT7, GLA, HEXA, IGFBP3, MAN1A1, MAN2B2, MUC1, PDPN, PIGT, PLOD2, PTGDS, RAPGEF5, SERPINA1, ST6GALNAC2, ST8SIA1, THBS1, TLR4, TSPAN1
Column: 41598_2025_Article_27197.nxml-Table_2-Gene_symbol

Genes (9): CHI3L1, GLA, IGFBP3, MAN1A1, MAN2B2, PLOD2, PTGDS, RAPGEF5, SERPINA1
Column: 41598_2025_Article_27197.nxml-Table_4-gene

Genes (6): CHI3L1, GLA, IGFBP3, MAN1A1, MAN2B2, PLOD2
Column: 41598_2025_27197_MOESM1_ESM.docx-1-mRNA; 41598_2025_27197_MOESM1_ESM.docx-3-mRNA; 41598_2025_27197_MOESM1_ESM.docx-4-mRNA; 41598_2025_27197_MOESM2_ESM.docx-2-mRNA; 41598_2025_27197_MOESM2_ESM.docx-4-mRNA; and 1 more

Genes (49): AR, ARID3A, ARNT, ATF1, ATF3, BRD2, BRD4, CDK9, CEBPA, CEBPB, CREB1, CTBP2, CTCF, E2F1, EBF1, EP300, ERG, ESR1, ETS1, FLI1, FOXA1, FOXA2, FOXP1, GABPA, GATA1, GATA3, GATA4, HDAC1, HDAC2, HIF1A, IRF1, JUN, JUND, KLF4, KLF5, LMNB1, MAX, MAZ, NFIC, NR2F2, RAD21, RUNX3, SMARCC1, SPI1, STAT1, TCF3, TEAD4, ZBTB7A, ZNF263
Column: 41598_2025_27197_MOESM1_ESM.docx-1-TF; 41598_2025_27197_MOESM2_ESM.docx-2-TF

Genes (116): AKAP1, ALYREF, AQR, BCLAF1, CHD7, CHTOP, CPSF1, CPSF6, CSTF2, CSTF2T, CTCF, DDX3X, DDX54, DDX6, DHX36, DROSHA, EIF3A, EIF3D, EIF3H, EIF4A3, ELAVL1, ELAVL3, EWSR1, EXOSC10, FAM120A, FIP1L1, FMR1, FUBP1, FUS, FXR1, FXR2, G3BP1, GRWD1, GTF2F1, HDLBP, HLTF, HNRNPA1, HNRNPA2B1, HNRNPC, HNRNPK, HNRNPL, HNRNPM, HNRNPU, HNRNPUL1, IGF2BP1, IGF2BP2, IGF2BP3, KHDRBS1, KHDRBS2, KHSRP, LIN28A, LIN28B, MARF1, MATR3, METTL1, MOV10, MSI1, MTDH, NOLC1, NOVA1, NUDT16L1, NUDT21, NXF1, PCBP2, PRPF4, PRPF8, PTBP1, RBFOX1, RBFOX2, RBM10, RBM15, RBM15B, RBM20, RBM4, RBM47, RBM7, RBMX, RBPMS, RC3H1, RNPS1, RPS3, SAFB, SAFB2, SCAF4, SCAF8, SDAD1, SF3A3, SF3B4, SLTM, SMNDC1, SND1, SOX2, SRSF1, SRSF7, SRSF9, TAF15, TARDBP, TFIP11, TIA1, TIAL1, TNRC6A, TRA2A, TRA2B, U2AF1, U2AF2, UPF1, WDR4, YBX1, YBX3, YTHDC1, YTHDF1, YTHDF2, YTHDF3, ZC3H11A, ZCCHC14, ZNF800
Column: 41598_2025_27197_MOESM1_ESM.docx-3-RBP; 41598_2025_27197_MOESM2_ESM.docx-4-RBP

Genes (125): AGER, ALG1, ALG10, ALG10B, ALG11, ALG12, ALG13, ALG14, ALG2, ALG3, ALG5, ALG6, ALG8, ALG9, AP4E1, APOC3, APP, ATP6AP1, ATP6AP2, ATP6V0A2, ATP6V1A, ATP6V1E1, B3GALNT2, B3GLCT, B4GALT1, B4GAT1, CAD, CAMLG, CANX, CEP290, CLU, COG1, COG2, COG3, COG4, COG5, COG6, COG7, COG8, CRPPA, DAD1, DAG1, DDOST, DHDDS, DOLK, DOLPP1, DPAGT1, DPM1, DPM2, DPM3, DUS4L, DUS4L-BCAP29, EDEM3, EEF2KMT, FCSK, FKRP, FKTN, FUT8, GALNT1, GALNT2, GALNT3, GCNT1, GET4, GFPT1, GMPPA, GMPPB, GNE, GOLGA2, GOSR1, LARGE1, MAGT1, MAN1A1, MAN1B1, MAN2A1, MAN2A2, MAN2C1, MGAT1, MGAT2, MGAT3, MGAT5, MOGS, MPDU1, MPI, MUC1, MUC16, MUC4, NEU1, NGLY1, NUS1, OGT, PGM1, PGM3, PIGA, PIGM, PMM1, PMM2, POMGNT1, POMGNT2, POMK, POMT1, POMT2, RFT1, RPN2, RXYLT1, SERPINC1, SLC35A1, SLC35A2, SLC35C1, SLC35D1, SLC37A4, SLC39A8, SRD5A3, SSR3, SSR4, ST6GAL1, STT3A, STT3B, STX5, TF, TMEM165, TUSC3, UMOD, UTP14C, VMA12, VMA22
Column: 41598_2025_27197_MOESM1_ESM.docx-5-GRGs; 41598_2025_27197_MOESM2_ESM.docx-0-GRGs

Genes (125): AGRN, ALB, AZU1, B3GNT2, B3GNT3, B3GNT6, B4GALT5, C1GALT1, C1GALT1C1, CD4, CD44, CD59, CFTR, CHIT1, COLGALT1, DNAAF2, DOP1A, DYNC1H1, EGFR, EPO, F5, F9, FGFR1, FGFR2, FGFR3, FUT3, GAA, GALNT10, GALNT11, GALNT12, GALNT13, GALNT14, GALNT4, GALNT5, GALNT6, GALNT7, GALNT9, GANAB, GANC, GBA1, GCNT3, GCNT7, GLA, GLB1, GOLGA5, GOLGB1, GOLIM4, GORAB, HBP1, HEXA, HEXB, HEXD, HMBS, HP, INS, ITGB1, KRTCAP2, LAMP2, LARGE2, LCT, LGALS3, MAN1A2, MAN1C1, MAN2B1, MAN2B2, MANBA, MANEA, MGAM, MGAT4A, MGAT4B, MGAT4C, MGAT5B, MIF, MLEC, MROH8, MUC17, MUC2, MUC5AC, MUC5B, NANS, OGA, OST4, PAEP, PGAP2, PGAP3, PIGK, PIGT, PIGW, PIGY, PINK1, POFUT1, POFUT2, PSAP, PTGDS, PTPN11, PYCR1, RARS2, RPN1, RTF1, SERPINA1, SERPINA7, SI, SLC10A7, SLC35A4, SLC35A5, SLC35D2, SLC35D3, SLC39A14, SP1, SPTBN1, ST3GAL1, ST3GAL2, ST3GAL3, ST3GAL4, ST3GAL5, ST6GALNAC2, THBS1, TRAPPC11, TSPAN1, UGCG, UGGT1, UGGT2, VAMP4, VCF1, VWF
Column: 41598_2025_27197_MOESM1_ESM.docx-5-GRGs_1; 41598_2025_27197_MOESM2_ESM.docx-0-GRGs_1

Genes (125): ABCB7, ACE2, ADAMTS13, ADAMTS9, ADIPOQ, ALDH18A1, ANPEP, APOB, APOE, ARCN1, ARSA, ASPN, B3GALT2, B3GNT8, B4GALNT2, B4GALT2, B4GALT3, B4GALT4, B4GALT6, BSG, CALR, CD209, CD24, CD38, CD55, CD79A, CDH1, CEL, CFP, CGA, CGB3, CHI3L1, CLN5, COLGALT2, CSF3, CSF3R, CXCR4, DPP4, EDEM1, EGF, ERLEC1, F8, FGA, FGF23, FN1, FOLR1, FOXP1, FUCA1, FUT5, FUT6, GALNT16, GALNT18, GALNT8, GALNTL6, GBA2, GBA3, GCNT4, GLMP, GPC1, GPLD1, GUSB, GYPA, HSPA5, HSPG2, IGF2, IGFBP3, IL6ST, INSR, ITGA5, ITGB3, ITIH4, KCNQ2, KL, LAMA2, LAMP1, LGALS1, LGALS3BP, MAPT, MUC12, MUC21, MUC3A, MUC6, MUC7, NOTCH1, ORM1, OSTC, PAX6, PDF, PIGG, PIGL, PIGO, PLAUR, PLCG1, PLOD3, PRG4, PRKCSH, PRNP, PTPRC, RAPGEF5, RECK, RLBP1, RYR1, SEC23B, SELPLG, SERP1, SERPING1, SIGLEC7, SLC35A3, SLC4A1, SMAGP, SPN, SPON1, ST3GAL6, ST6GALNAC1, ST6GALNAC4, ST8SIA4, STX16, TCF12, TLR4, TMEM258, TMEM59, TNF, TPBG, UNG, VCAN
Column: 41598_2025_27197_MOESM1_ESM.docx-5-GRGs_2; 41598_2025_27197_MOESM2_ESM.docx-0-GRGs_2

Genes (123): ACE, ACHE, ADAMTSL1, ALG1L2, APOO, AREG, ASPNAT, ATP7B, AXL, B3GALNT1, B3GALT4, B3GALT6, B3GAT3, BST2, C4A, CAPN3, CAPZA1, CD109, CD46, CDKAL1, CEACAM6, CFI, CGB5, COPB2, COPE, COPG1, CORIN, CTSA, CTSZ, CYBB, DCN, DERL1, DERL2, DYNC1I2, DYNC1LI2, EPHA5, FAM219B, FBLN5, FBN1, FGG, GALE, GALNT17, GFPT2, GLB1L, GLUL, GMDS, GORASP1, GOSR2, GYG1, HPSE, HSPD1, IDUA, IGF1R, IL6, ITGA2B, KDELR2, KDELR3, LEMD3, LHB, LMAN1L, LMAN2, LRP1, MACO1, MT3, MUC13, NAGK, NAPA, NAPG, NCF1, NCSTN, NEU4, NPC1, OS9, PCSK9, PDPN, PSMC1, RAB1A, RAMP1, RNF103, RPS23, RPS28, SEC22A, SEC22C, SEC24C, SEC31A, SEC61A2, SEC62, SEC63, SELE, SERPINA6, SFTPA2, SLC26A2, SLC7A11, SPPL3, ST6GAL2, ST8SIA2, ST8SIA5, ST8SIA6, STAB2, STX6, SV2C, SYVN1, TFRC, TG, TGFB1, THSD7A, TMED3, TMED9, TMEM97, TP63, TRAPPC2L, TRAPPC4, TRAPPC6B, TRPV5, TSHR, TUBA1C, TUBA3D, TUBB1, TUBB6, UBC, USH2A, XYLT1, YKT6
Column: 41598_2025_27197_MOESM1_ESM.docx-5-GRGs_3; 41598_2025_27197_MOESM2_ESM.docx-0-GRGs_3

Genes (120): ACTR1A, ADCYAP1R1, AMDHD2, ANK2, ANK3, ANKRD28, ARF1, ARF3, ARF5, ARFGAP1, ARFGAP3, ARL6IP1, ARSB, ASGR1, B3GALT1, B4GALT7, BAIAP2, BET1, BET1L, BGLAP, CA4, CAPZB, CHST8, CKAP4, CNIH1, CNIH2, CNIH3, COL7A1, COPA, COPB1, COPZ1, COPZ2, CSNK1D, CTSC, DCTN1, DCTN5, DERL3, EDEM2, ENGASE, ENTPD5, F12, FPGT, FUOM, FUT4, FUT7, FUT9, GBF1, GNPNAT1, GNRH1, GRIA1, HM13, KCNJ2, KDELR1, LIN28A, LMAN1, LMAN2L, LRAT, LRPAP1, MIA2, MYOC, NANP, NAPB, NEU3, NPL, NSF, NUCB1, NUDT14, PDIA3, PI4KB, PKM, PLOD1, PLOD2, PPP6R3, PREB, PSEN1, RAB1B, RAD23B, RANGRF, RENBP, RNF139, RP9, RPL4, SAR1B, SCFD1, SCGB1A1, SEC16A, SEC16B, SEC23A, SEC23IP, SEC24D, SEC61A1, SEC61B, SEC61G, SEL1L, SLC17A5, SPTA1, SPTBN2, SPTBN4, SRP9, SRPRB, ST6GALNAC5, ST6GALNAC6, ST8SIA1, STAU1, TFG, TGFA, TMCC1, TMED10, TMED2, TRAPPC1, TRAPPC2, TRAPPC3, TRIM13, TUBA3E, TUBA4A, TUBAL3, TUBB3, UBE2J1, USO1, VCP
Column: 41598_2025_27197_MOESM1_ESM.docx-5-GRGs_4; 41598_2025_27197_MOESM2_ESM.docx-0-GRGs_4

Paper: PMC12715231
